Paper: PMC12085641
Gene lists read by software from the paper's tables and supplementary files (Rummagene). Names were converted to human gene symbols, whatever the organism studied; row order is not kept.

Column: 41598_2025_Article_1834.nxml-Table_4-Function
Genes (11): ATP5PF, F10, F11, F12, F2, F3, F5, F7, F8, F9, MAMLD1
